Paper: PMC12666199
Source: Rummagene, which extracts columns of genes from supplementary tables. Genes are given as human symbols even where the study used another organism, and not in the table's order.

Column: jitc-13-11-s001.xlsx-Sheet1-Antigen_Processing
Genes (22): CD1E, CD8A, HLA-A, HLA-B, HLA-C, HLA-DMA, HLA-DMB, HLA-DOB, HLA-DPA1, HLA-DPB1, HLA-DQA1, HLA-DQB1, HLA-DRA, HLA-DRB3, HLA-DRB4, MR1, PSMB7, PSMB9, TAP1, TAP2, TAPBP, THBS1

Column: jitc-13-11-s001.xlsx-Sheet1-Chemokines
Genes (99): A2M, C1QBP, CCL1, CCL11, CCL13, CCL14, CCL15, CCL16, CCL17, CCL18, CCL19, CCL2, CCL20, CCL21, CCL22, CCL23, CCL24, CCL25, CCL26, CCL27, CCL28, CCL3, CCL4, CCL5, CCL7, CCL8, CCR1, CCR3, CCR4, CCR7, CCRL2, CEACAM8, CKLF, CMKLR1, CSF2RB, CX3CL1, CX3CR1, CXCL1, CXCL10, CXCL11, CXCL12, CXCL13, CXCL14, CXCL16, CXCL2, CXCL3, CXCL5, CXCL6, CXCL8, CXCL9, CXCR1, CXCR2, CXCR3, CXCR4, CXCR5, CXCR6, IFI16, IFI27, IFI35, IFIT1, IFIT2, IFNAR2, IFNL2, IL11RA, IL13RA2, IL15RA, IL17B, IL17RB, IL19, IL1B, IL22RA1, IL22RA2, IL2RG, IL32, IL6ST, ILF3, IRF1, IRF2, IRF8, KLRB1, LTA, LTBR, MS4A2, PPBP, PSMB8, STAT1, STAT2, STAT3, STAT4, STAT5B, STAT6, TNFRSF13B, TNFRSF1A, TNFRSF1B, TNFSF12, TNFSF15, TNFSF4, XCL2, XCR1

Column: jitc-13-11-s001.xlsx-Sheet1-Complement
Genes (15): C1QA, C1QB, C1R, C1S, C2, C4B, C4BPA, C5, C6, C7, C8A, C8B, C8G, C9, CCL25

Column: jitc-13-11-s001.xlsx-Sheet1-Cytokines
Genes (56): CCL3L1, CCL5, CCR1, CCR2, CCR4, CCR5, CD70, CSF2, CSF3R, CXCL10, CXCL8, EBI3, FLT3LG, FOXP3, HLA-DOB, IDO1, IFNG, IFNL1, IL10RA, IL11, IL12A, IL12B, IL12RB2, IL13, IL13RA1, IL17A, IL1A, IL1B, IL1R2, IL1RN, IL2, IL21, IL22, IL23R, IL24, IL26, IL2RB, IL4R, IL5, IL5RA, IL6R, IL7R, IL9, JAK1, JAK2, JAK3, LTB, NOD2, OAS3, PTGS2, SPP1, TNFSF10, TNFSF14, TNFSF8, TYK2, VEGFA

Column: jitc-13-11-s001.xlsx-Sheet1-Leukocyte_Functions
Genes (6): CD2, FUT7, HCK, SH2D1B, THBD, VEGFA

Column: jitc-13-11-s001.xlsx-Sheet1-Regulation
Genes (154): ABL1, AMBP, BAX, BCL6, BID, C3, C3AR1, CARD11, CASP3, CCL16, CCL19, CCL21, CCL23, CCL24, CCL3, CCL4, CCL8, CCR1, CCR4, CCR7, CD160, CD19, CD200, CD247, CD276, CD34, CD38, CD3D, CD3G, CD40, CD40LG, CD47, CD5, CD7, CD80, CD81, CD86, CD8B, CD96, CDH1, CDKN1A, CMA1, COL3A1, CSF2, CTSG, CXCL1, CXCL10, CXCL2, CXCL3, CXCL6, CXCL8, CXCL9, CXCR1, CXCR2, CXCR4, DPP4, EGR2, ELANE, FAS, FCER1G, FCGR2B, FCGR3A, HLA-A, HLA-B, HLA-C, HLA-DMA, HLA-E, HLA-G, HMGB1, ICAM1, ICAM2, ICAM3, ICAM4, ICOSLG, IFITM1, IL12A, IL15, IL1B, IL2, IL2RA, IL3, IL4, IL5, INPP5D, IRF1, IRF2, IRF4, IRF8, ITGA4, ITGAL, ITGB1, ITGB2, JAK1, JAK2, JAK3, JAML, KIR2DL1, KIR2DL3, KIR2DS1, KIR3DL1, KIR3DL2, KIR3DS1, KLRC1, KLRD1, KLRG1, KLRK1, LAG3, LCK, LILRA1, LILRB1, LILRB2, LILRB3, LYN, MICA, MICB, NFATC1, NFATC2, NFATC3, NOTCH1, PDCD1, PLA2G1B, POLR1G, PVR, REL, RELB, RORA, RUNX1, RUNX3, SELE, SELL, SH2B2, SMAD3, SPINK5, SPN, STAT1, STAT2, STAT3, STAT4, STAT5B, STAT6, TAL1, TBX21, TCF7, TGFB1, THBS1, TNFRSF13C, TNFRSF14, TNFSF10, TNFSF13, TNFSF13B, TNFSF14, TYK2, ULBP2, VCAM1

Column: jitc-13-11-s001.xlsx-Sheet1-Macrophages
Genes (33): ANOS1, APOE, ATG7, BCAT1, CCL7, CD163, CD68, CD84, CHI3L1, CHIT1, CLEC5A, COL8A2, COLEC12, CTSK, CXCL5, CYBB, DNASE2B, EMP1, FDX1, FN1, GM2A, GPC4, MARCO, ME1, MS4A4A, MSR1, PCOLCE2, PTGDS, RAI14, SCARB2, SCG5, SGMS1, SULT1C2

Column: jitc-13-11-s001.xlsx-Sheet1-M1PLoS
Genes (41): AOAH, ARHGAP24, CALHM6, CCRL2, CD300LF, CD38, CFB, CP, CPD, CXCL10, DDX60, EBI3, EVA1B, FPR1, FPR2, GBP6, GNGT2, GPR18, HERC6, HP, IFI44, IFIT1, IFIT2, IRAK3, ISG15, ITGAL, MARCO, MSRB1, MX1, NFKBIZ, OASL, PSTPIP2, PYHIN1, RIGI, RSAD2, STAT1, STAT2, TLR2, TUBA4A, XAF1, ZP1

Column: jitc-13-11-s001.xlsx-Sheet1-M2PLoS
Genes (33): ACTN1, AMZ1, ATP6V0A1, ATP6V0D2, BCAR3, CD300LD, CD83, CHST7, CLEC10A, CLEC7A, EGR2, EMP2, FLRT2, GNB4, HACD1, IL6ST, LMNA, MATK, MMP12, MMP9, MRC1, MYC, OLFM1, P2RY1, PLK2, PTGS1, RHOJ, SOCS6, TANC2, TFEC, TIAM1, TMEM158, VWF

Column: jitc-13-11-s001.xlsx-Sheet1-WNTTGFB_signature
Genes (46): AKT3, ARRB2, CACYBP, CAMK2A, CCND3, CDX1, CREBBP, DAB2, DKK2, DKK3, DVL1, FRAT2, FZD2, FZD4, FZD6, FZD7, HDAC1, HNF1A, LRP1, LRP6, MMP7, MVP, NFATC2, NFATC3, NR5A1, PLAU, PLCB4, PRKACG, PRKCA, PRKCD, PRKCE, PRKCI, PRKX, RAC2, ROR2, RUNX2, SALL1, SFRP4, SOX1, TAX1BP3, TCF4, TSHB, WNT1, WNT10B, WNT16, WNT8B

Column: jitc-13-11-s001.xlsx-Sheet1-TGFB1_activated
Genes (57): ABL1, ACTA2, ADAM17, AKT1, ATF2, CASP3, CASP9, CCN2, CDH1, CDK4, CFL1, COL1A2, COL3A1, COL6A1, COL6A3, CTCF, CTNNB1, E2F1, EGFR, ENG, ERBB2, FAS, IGF2R, JUN, MAP2K3, MAP3K7, MAPK1, MAPK13, MAPK14, MAPK3, MAPK8, MMP1, MMP10, NOTCH1, NR2C2, NUAK1, PAK2, PLAU, PRKAA1, PTGS2, RHOA, RHOB, RPS6KA1, S100A4, SERPINE1, SMAD1, SMAD2, SMAD3, SMAD5, SMAD7, SPHK1, SRC, STAT6, TGM2, TIMP1, TP53, ZFP36

Column: jitc-13-11-s001.xlsx-Sheet1-LM22M1
Genes (37): ADAMDEC1, AIF1, ALOX15, CCL13, CCL14, CCL18, CCL23, CCL8, CD209, CD4, CD68, CFP, CHI3L1, CLEC10A, CLEC4A, CLIC2, CRYBB1, EBI3, FES, FRMD4A, FZD2, GASK1B, GGT5, GSTT1, HRH1, HTR2B, MS4A6A, NME8, NPL, P2RY13, PDCD1LG2, RENBP, SIGLEC1, SLC15A3, TLR8, TREM2, WNT5B

Column: jitc-13-11-s001.xlsx-Sheet1-LM22M2
Genes (40): ACP5, AIF1, ALOX15, C1orf54, CCDC102B, CCL13, CCL17, CCL18, CCL22, CD1A, CD1B, CD1C, CD1E, CD209, CD33, CD68, CLEC10A, CLEC4A, CLEC7A, CLIC2, DHRS11, EGR2, FCER1A, FCER2, FLVCR2, FPR3, FZD2, GASK1B, HLA-DQA1, IGSF6, MMP12, NCF2, PLA2G7, PPFIBP1, RNASE6, SCN9A, SLAMF8, SLC15A3, TMEM255A, TREM2

Column: jitc-13-11-s001.xlsx-Sheet1-ClassicallyactivatedM1
Genes (390): ABCC4, ABCC5, ABHD3, ABI3, ACBD4, ACOD1, ACP2, ACP3, ACVR1B, ACYP2, ADAR, ADGB, ADGRL2, ADHFE1, ALKBH2, AMN1, ANKRD33B, ANKRD37, ANTXR1, AOAH, AOX1, APBB3, ARHGAP24, ARL6, ARMC8, ATXN7L1, AXL, B4GALNT2, BCL3, BCO2, BMP1, BNIP3, BST1, BST2, CALHM6, CAMP, CARMIL1, CCDC125, CCDC50, CCDC88B, CCL5, CCND3, CCR7, CD200, CD300LF, CD33, CD69, CD82, CDC42BPG, CDC42EP2, CEBPB, CEP83, CFB, CHPT1, CHST1, CLEC4E, CLMP, CMTR1, COL4A2, CP, CRCP, CTU1, CWC27, CX3CR1, CXCL1, CXCL10, CXCL11, CXCL2, CXCL3, CYBB, CYFIP2, DCN, DCP2, DCTN4, DDB2, DEF8, DGAT2, DGKH, DISP1, DMXL2, DNAJB2, DNAJB4, DNAJC1, DNAJC18, DNER, DNMT3L, DRAM1, DST, DTX2, DUSP1, DUSP16, EEIG2, EGLN3, ELK3, EMILIN2, ENPP4, EPB41L3, EPHA1, ERO1A, EVA1B, EXOC3L4, F11R, FAAP20, FABP7, FAM114A1, FBXL4, FCHO1, FGL2, FICD, FKBPL, FMNL3, FNBP1L, FPR1, FPR2, FSCN1, FYCO1, GABPB1, GBP3, GBP6, GBP7, GCA, GCNT2, GDE1, GDI1, GDPD1, GINM1, GLIS3, GLRX, GNGT2, GPD2, GPR18, GRINA, GRK2, GSAP, GSR, GSTT1, GSTT4, GTF2H2, GYPC, HCAR2, HCLS1, HDAC9, HELZ2, HERC6, HIF1A, HMOX1, HP, HSPA1A, HSPA1B, HSPA4L, HSPB6, HTRA1, HTRA2, ICOSLG, ID3, IFI44, IFIT1, IFITM1, IFT22, IFT57, IGSF6, IL18, IL1A, IL1B, IL6, IRAK2, IRAK3, ITGA4, ITGB8, JADE2, JAG1, KBTBD7, KCNA3, KCTD1, KCTD13, KIF13B, KIF3C, KLHL5, LOX, LPCAT2, LRP8, LRRC4, LRRC75A, LRRC8C, LRRK2, MAGOHB, MALT1, MAP3K14, MARCO, MCEMP1, MDM2, MDM4, ME1, MED1, MFAP3L, MICALL2, MILR1, MLKL, MLX, MOCS1, MORC3, MREG, MRPL45, MSRB1, MVD, MX1, MX2, MXD1, NAB1, NCF1, NCOA7, NCOR1, NDUFAF3, NEU1, NFAT5, NINJ1, NISCH, NOD1, NOL4L, NOS2, NR1H3, NT5C3A, NTPCR, NXPE3, OASL, ORAI2, ORM1, OSBPL3, P2RY13, P4HA1, PAG1, PARP11, PARP8, PBXIP1, PDGFRB, PDLIM7, PER2, PFKFB3, PFKL, PID1, PIK3CG, PITPNM1, PLA1A, PLA2G7, PLAAT3, PLEKHN1, PLPP1, PLPP3, PNKD, PPFIA3, PPFIBP2, PPM1N, PPP1R11, PPP1R12B, PPP1R9A, PPP3CC, PPP4R2, PPT2, PRAG1, PRDX5, PRKAR2B, PROCR, PSMD10, PTCH1, PTTG1, PWP1, RAB11FIP1, RAB20, RAB27A, RAC2, RAF1, RALGPS1, RALGPS2, RASGRP1, RASSF4, RCL1, RDH11, RFFL, RIGI, RIMS3, RND1, RNF144A, RTN2, SAMHD1, SCOC, SELENOW, SELL, SEMA4A, SEPHS2, SERF1A, SERP1, SGK1, SGMS2, SHISA3, SIPA1L1, SIRT3, SLA, SLAMF6, SLAMF7, SLC11A1, SLC16A3, SLC16A6, SLC22A4, SLC25A10, SLC25A12, SLC25A19, SLC25A33, SLC2A3, SLC2A6, SLC31A2, SLC41A1, SLC43A3, SLC6A12, SLC6A13, SLC7A8, SLC8B1, SLPI, SLX4IP, SMAD6, SMIM3, SMOX, SMPDL3B, SNAPC1, SNTB2, SNX18, SPATA13, SPIC, SPPL2A, SSH1, ST18, ST3GAL1, ST3GAL5, STAM, STAT4, STIMATE, STX11, SUCO, SUSD2, SUSD6, SYT11, SYT7, TAF1B, TAPT1, TDRD7, TGFBI, THBS1, TIFA, TMA16, TMEFF1, TMEM119, TMEM134, TMEM178A, TMEM248, TMEM263, TMEM63A, TNF, TNFAIP3, TNFSF13B, TNFSF9, TNNC1, TOR1A, TRAF2, TREML4, TRIM21, TRIM6, TSPAN3, TSPO, TSPOAP1, TTC39B, UBA7, USB1, USP18, USP3, VAMP2, VASH1, VAV1, VEGFA, VPS37A, VTI1A, WHAMM, WIPI1, WNT6, XAF1, XKR8, ZBTB7B, ZCCHC4, ZDHHC2, ZDHHC6, ZMYND15, ZNG1A

Column: jitc-13-11-s001.xlsx-Sheet1-AlternativelyactivatedM2
Genes (315): ABCD2, ABCG1, ABHD14A, ABTB2, ABTB3, ACAP1, ACO1, ACY1, ADAMTSL5, ADD3, ADIPOQ, ADO, AHNAK, AHR, AK1, ALMS1, ALYREF, AMOTL1, AMPD2, AMZ1, ANGPTL2, ANKRD13B, ANKRD55, ANPEP, ANXA1, ANXA4, AP1S3, AP2M1, APEX1, ARAP2, ARG1, ARHGAP25, ARHGAP6, ARIH1, ARL15, ARL4C, ARMC6, ASAP2, ASB4, ATF5, ATIC, ATP1A1, ATP1A3, ATP6V0A1, ATP6V0D2, B3GLCT, B3GNT7, BATF3, BCAR3, BCL2, BHLHE40, BZW2, CAD, CASP6, CASS4, CBLB, CCDC88A, CCL8, CD200R1, CD300LB, CD300LD, CD36, CD74, CD9, CDKL2, CHN2, CHST11, CHST7, CIITA, CKAP4, CLEC10A, CLEC5A, CLEC7A, CLSTN1, CLUH, CNRIP1, CREM, CTSK, CTSL, CTTN, CYP1B1, CYP39A1, CYSTM1, CYTIP, DAB2IP, DAGLB, DCLK1, DCSTAMP, DIP2C, DIRAS2, DKC1, DLG3, DLGAP4, DOCK2, DOK2, DUSP23, DUSP4, DUT, EDIL3, EEF1A2, EFR3B, EGR2, EGR3, EIF4E3, ELMO2, EMP2, EPHX1, ETS1, F2R, F2RL2, FADS3, FAM20C, FCHSD2, FEM1C, FFAR4, FGD6, FLRT2, FLT1, FN1, FNDC10, FYN, G3BP1, GALM, GALNT10, GAR1, GASK1B, GATAD2A, GDA, GLS, GMPR, GNA15, GNB4, GPC1, GPR65, GPR68, GPT2, GRWD1, HACD1, HEBP2, HHAT, HLX, HSF2BP, IER5L, IFI27, IFI30, IGF1, IL27RA, IL31RA, IL33R, IL36R, IL6ST, INPP5A, IRAG2, IRF4, IRS2, ITGA1, ITGAX, ITGB3, JARID2, KLF4, KLF9, KNOP1, KTI12, LAT, LDLRAD3, LIMK1, LIPN, LMNA, LMNB1, LONRF3, MAFB, MAP4K1, MAP6, MATK, MBTD1, METTL27, MGLL, MMP12, MMP19, MMP9, MOB3B, MRC1, MRTFB, MTMR10, MYC, MYO1D, MYRF, NAA50, NDC1, NEDD9, NEK6, NES, NIBAN2, NOLC1, NOP58, NR1I4, NUDT21, OCSTAMP, OLFM1, OLR1, PA2G4, PACS2, PAPSS2, PCDH7, PCYOX1L, PDCD1LG2, PDE12, PDGFA, PDIA4, PDLIM4, PDP1, PEX26, PFKP, PGP, PHETA2, PHGDH, PIP5K1C, PKP2, PLBD1, PLEC, PLEKHF1, PLXDC2, PLXNC1, PPAN, PPBP, PPP1R1A, PPP1R3C, PRKAR1B, PRKD3, PRPS1, PRR15, PSAT1, PSPH, PTGS1, PTPRE, PTPRS, PUM3, QDPR, RAB3IL1, RALGDS, RASA1, RASSF8, RBMS1, REEP3, RGS16, RHOH, RHOJ, RNASE6, RNF180, RPL12, RPL14, RPS6KA3, RRAS2, RTTN, RYR1, SEMA4B, SEMA6D, SESTD1, SFT2D2, SLAMF1, SLC1A5, SLC25A13, SLC37A3, SLC38A2, SLC38A9, SLC39A10, SLC39A12, SLC4A2, SLC7A1, SLC9A6, SMAP2, SMYD2, SNN, SNX9, SOCS6, SOX4, SPINT2, SRSF6, ST3GAL4, ST6GALNAC4, ST8SIA1, STAC2, STK11IP, STXBP6, TACC2, TANC2, TBC1D16, TBXAS1, TEP1, TFEC, TFRC, TIAM1, TLE1, TLN1, TM9SF3, TMEM144, TMEM158, TMEM202, TMEM26, TMEM267, TPCN2, TRAF5, TSPAN5, TSR1, TUBA8, UBL3, VAT1, VCL, VWF, WDFY2, WDR77, WSB2, WTIP, ZNRF2, ZRANB3

Column: jitc-13-11-s001.xlsx-Sheet1-M1-10
Genes (5): ADA, ATP6V0E2, BLOC1S6, KCNJ10, RFX3

Column: jitc-13-11-s001.xlsx-Sheet1-M2-10
Genes (6): ARG1, CRIPT, FBLIM1, LIN7C, QRICH1, RPGRIP1

Column: jitc-13-11-s001.xlsx-Sheet1-M1APC
Genes (17): ADA, ATP6V0E2, BLOC1S6, CAP1, CD68, CD80, CD86, IL12RB1, IL12RB2, IL18, IL18BP, IL18R1, IL18RAP, KCNJ10, NOS2, RFX3, SOCS3

Column: jitc-13-11-s001.xlsx-Sheet1-M2APC
Genes (12): ARG1, C1QB, CD200R1, CD86, CRIPT, FBLIM1, IL1R2, LIN7C, QRICH1, RPGRIP1, TGM2, TNFRSF6B

Column: jitc-13-11-s002.xlsx-dif-Gene_Name
Genes (241): ADGRV1, ADI1, AKIRIN2, AKR1C1, ALCAM, AMZ2, ANLN, APOA4, APOBEC3B, ASNS, ATAD2, ATP5MK, AURKA, AURKB, AXL, BAIAP2L1, BARD1, BCL9, BRCA1, BUB1, BUB1B, CCNA2, CCNB1, CCNB2, CCNQ, CD320, CD82, CDC20, CDC25B, CDC25C, CDC45, CDCA2, CDCA3, CDCA5, CDCA7L, CDCA8, CDK1, CDKN1A, CEBPB, CENPF, CENPQ, CEP295, CEP55, CEP78, CETN3, CFAP100, CHAF1A, CHAF1B, CHEK1, CHST11, CIT, CKAP2, CKAP2L, CKS1B, CLPX, COA1, COQ10B, COX15, COXFA4, CSRP2, CXXC5, DHFR, DIAPH3, DLGAP5, DNAJC30, DNM3, DNMT1, DSCC1, DTL, ECT2, EDF1, EIF4G1, ERBB2, EREG, ESPL1, ETFB, FAM111B, FANCD2, FANCI, FASTK, FOSL1, GAS2L3, GEM, GLI3, GMNN, GTSE1, HELLS, HINT2, HJURP, HMMR, HSPG2, INCENP, ITGA2, ITGB2, JADE1, JRK, KIF11, KIF20A, KIF20B, KIF22, KIF23, KIF2C, KIF4A, KIFC1, KNSTRN, KPNA2, KYNU, LCN1, LMNA, LYZ, MAD2L1, MBD4, MELK, MGME1, MIS18A, MKI67, MMP14, MMP9, MOCOS, MPHOSPH9, MPP2, MRPL10, MRPL49, MRPS16, MT1F, MT2A, MYBL2, NDC80, NDUFA13, NDUFA9, NDUFB1, NDUFB10, NDUFB11, NDUFB3, NDUFB5, NDUFB7, NDUFB8, NDUFC2, NDUFS1, NOPCHAP1, NRGN, NUDT1, NUF2, NUSAP1, OBI1, ORC6, PARP2, PBK, PCLAF, PHF20, PI3, PLEKHB2, PLK1, POLA1, POLE4, PRC1, PRIM1, PRIM2, PRKCA, PRKCE, PROCR, PRR11, PSAT1, PSRC1, PTK7, PTPRF, PYCR1, R3HDM1, RACGAP1, RAD51, RAD51AP1, RB1, RBL1, RECQL4, RFC5, ROMO1, RRM1, RRM2, RTN4IP1, SCD, SEC14L2, SEC14L3, SEMA4B, SERPINB2, SERPINB8, SFT2D2, SGO2, SHCBP1, SIVA1, SKA3, SKP2, SLBP, SLC19A1, SLC1A5, SLC29A1, SLC7A11, SLIRP, SMIM26, SMPD2, SNAPC1, SOD2, SORL1, SORT1, SPAG5, SPC24, SPDL1, SPRY4, STC1, TACC3, TFAP2D, TGDS, TICRR, TIMELESS, TIMMDC1, TIMP1, TIPIN, TK1, TLE5, TM4SF19, TMEM126A, TMX4, TNFRSF12A, TNS1, TOMM22, TOP2A, TPX2, TRPM5, TTF2, TTK, TUFT1, TYMS, UBE2C, UBE2S, UBE2T, UHRF1, UNG, UQCC3, VEGFA, WDHD1, ZBED8, ZWINT

Column: jitc-13-11-s004.pdf-0-Unnamed_1
Genes (20): CCNB1, CDC25B, CDKN1A, CHST11, COQ10B, DNM3, ITGA2, MMP9, ORC6, PLEKHB2, R3HDM1, SERPINB8, STC1, TK1, TM4SF19, TMX4, TPX2, TRPM5, UBE2C, VEGFA

Column: jitc-13-11-s004.pdf-0-Unnamed_5
Genes (6): CPPED1, CRISPLD2, KCNJ15, MME, SLC25A37, TECPR2

Column: jitc-13-11-s004.pdf-2-Unnamed_0
Genes (7): CDKN1A, COQ10B, ITGA2, SERPINB8, STC1, TM4SF19, VEGFA

Column: jitc-13-11-s004.pdf-3-TRPM5
Genes (9): CDC25B, DNM3, PCLAF, PLEKHB2, R3HDM1, SPDL1, TK1, TMX4, TPX2
